Paper: PMC3057517
Gene lists read by software from the paper's tables and supplementary files (Rummagene). Names were converted to human gene symbols, whatever the organism studied; row order is not kept.

Column: v1.xml-Table_1-Locus
Genes (40): ADCY5, ADRA2A, ARAP1, BCL11A, C2CD4B, CDKAL1, CRY2, DUSP9, FADS1, FTO, G6PC2, GCK, GCKR, GIPR, GLIS3, HHEX, HMGA2, HNF1A, HNF1B, IGF1, IGF2BP2, IRS1, JAZF1, KCNQ1, KLF14, MADD, MTNR1B, NOTCH2, PPARG, PRC1, PROX1, SLC2A2, SLC30A8, TCF7L2, THADA, TP53INP1, VPS13C, WFS1, ZBED3, ZFAND6
